Paper: PMC3944098 (part 2 of 2)
Source: Rummagene, which extracts columns of genes from supplementary tables. Genes are given as human symbols even where the study used another organism, and not in the table's order.

Column: NIHMS539022-supplement-2.pdf-4-FADS1-FADS2-FADS3
Caption: This increases the total number of RA risk loci to 101 (Table 1 and **Supplementary Table 1**)
Genes (13): ARAP1, ATM, CDK2, CDK4, CEP57, COG6, CXCR5, ETS1, IRF8, PRKCH, RAD51B, RASGRP1, TXNDC11

Column: NIHMS539022-supplement-2.pdf-5-C1QBP
Caption: This increases the total number of RA risk loci to 101 (Table 1 and **Supplementary Table 1**)
Genes (13): CD226, CD40, IFNGR2, IL2RB, ILF3, IRAK1, MED1, P2RY10, PTPN2, RCAN1, SYNGR1, TYK2, UBASH3A

Column: NIHMS539022-supplement-2.pdf-7-Unnamed_0
Caption: This increases the total number of RA risk loci to 101 (Table 1 and **Supplementary Table 1**)
Genes (36): ABI1, ABL1, ABL2, ACSL3, ACSL6, AFF1, AFF3, AFF4, AKAP9, AKT1, AKT2, ALDH2, ALK, APC, ARHGAP26, ARHGEF12, ARID1A, ARID2, ARNT, ASPSCR1, ASXL1, ATF1, ATIC, ATM, ATRX, BAP1, BCL10, BCL11A, BCL11B, BCL2, BCL3, BCL6, BCL7A, BCL9, BCOR, BCR

Column: NIHMS539022-supplement-2.pdf-7-Unnamed_1
Caption: This increases the total number of RA risk loci to 101 (Table 1 and **Supplementary Table 1**)
Genes (36): BIRC3, BRAF, BRCA1, BRCA2, BRD3, BRD4, BTG1, CAMTA1, CANT1, CARD11, CARS1, CBFA2T3, CBFB, CBL, CBLB, CBLC, CCDC6, CCNB1IP1, CCND1, CCND2, CCND3, CCNE1, CD274, CD74, CD79A, CD79B, CDC73, CDH1, CDH11, CDK12, CDK6, CDKN2A, CDKN2C, KNL1, NUTM1, WDCP

Column: NIHMS539022-supplement-2.pdf-7-Unnamed_2
Caption: This increases the total number of RA risk loci to 101 (Table 1 and **Supplementary Table 1**)
Genes (37): ACKR3, CDX2, CEBPA, CHCHD7, CHIC2, CHN1, CIC, CIITA, CLP1, CLTC, CLTCL1, CNBP, CNTRL, COL1A1, COX6C, CREB1, CREB3L1, CREB3L2, CREBBP, CRLF2, CRTC1, CRTC3, CTNNB1, CYLD, DAXX, DDIT3, DDX10, DDX5, DDX6, DEK, DICER1, DNM2, DNMT3A, DUX4, EBF1, ECT2L, EGFR

Column: NIHMS539022-supplement-2.pdf-7-Unnamed_3
Caption: This increases the total number of RA risk loci to 101 (Table 1 and **Supplementary Table 1**)
Genes (36): AMER1, CEP43, EIF4A2, ELF4, ELK4, ELL, ELN, EML4, EP300, EPS15, ERBB2, ERC1, ERG, ETV1, ETV4, ETV5, ETV6, EWSR1, EZH2, EZR, FAS, FBXO11, FBXW7, FCGR2B, FCRL4, FEV, FGFR1, FGFR2, FGFR3, FHIT, FIP1L1, FLI1, FLT3, NUTM2A, NUTM2B, TENT5C

Column: NIHMS539022-supplement-2.pdf-7-Unnamed_4
Caption: This increases the total number of RA risk loci to 101 (Table 1 and **Supplementary Table 1**)
Genes (37): NUP214, NUP98, OLIG2, OMD, P2RY8, PAFAH1B2, PATZ1, PAX3, PAX5, PAX7, PAX8, PBRM1, PBX1, PCM1, PCSK7, PDCD1LG2, PDE4DIP, PDGFB, PDGFRA, PDGFRB, PER1, PHF6, PHOX2B, PICALM, PIK3CA, PIK3R1, PIM1, PLAG1, PML, POU2AF1, POU5F1, PPARG, PPP2R1A, PRCC, PRDM1, PRDM16, PRKAR1A

Column: NIHMS539022-supplement-2.pdf-7-Unnamed_5
Caption: This increases the total number of RA risk loci to 101 (Table 1 and **Supplementary Table 1**)
Genes (37): PRRX1, PSIP1, PTCH1, PTEN, PTPN11, RABEP1, RAD51B, RAF1, RALGDS, RANBP17, RAP1GDS1, RARA, RB1, RBM15, REL, RET, RHOH, RMI2, RNF213, ROS1, RPL22, RPN1, RUNX1, RUNX1T1, SDC4, SEPTIN5, SEPTIN6, SEPTIN9, SET, SETD2, SF3B1, SFPQ, SH3GL1, SLC34A2, SLC45A3, SMAD4, SMARCA4

Column: NIHMS539022-supplement-2.pdf-7-Unnamed_6
Caption: This increases the total number of RA risk loci to 101 (Table 1 and **Supplementary Table 1**)
Genes (35): SMARCB1, SMO, SNX29, SOCS1, SOX2, SPECC1, SRGAP3, SRSF2, SRSF3, SS18, SS18L1, SSX1, SSX2, SSX4, STIL, STK11, SUFU, SUZ12, SYK, TAF15, TAL1, TAL2, TCEA1, TCF12, TCF3, TCF7L2, TCL1A, TET1, TET2, TFE3, TFEB, TFG, TFPT, TFRC, THRAP3

Column: NIHMS539022-supplement-2.pdf-8-Unnamed_0
Caption: This increases the total number of RA risk loci to 101 (Table 1 and **Supplementary Table 1**)
Genes (38): ABI1, ABL1, ABL2, ACSL3, ACSL6, AFF1, AFF3, AFF4, AKAP9, AKT1, AKT2, ALDH2, ALK, APC, ARHGAP26, ARHGEF12, ARID1A, ARID2, ARNT, ASPSCR1, ASXL1, ATF1, ATIC, ATM, ATRX, BAP1, BCL10, BCL11A, BCL11B, BCL2, BCL3, BCL6, BCOR, BRAF, BRCA1, BRCA2, BRD3, CAMTA1

Column: NIHMS539022-supplement-2.pdf-8-Unnamed_1
Caption: This increases the total number of RA risk loci to 101 (Table 1 and **Supplementary Table 1**)
Genes (37): BCL7A, BCL9, BCOR, BCR, BIRC3, BRD4, BTG1, CANT1, CARD11, CARS1, CBFA2T3, CBFB, CBL, CBLB, CBLC, CCDC6, CCNB1IP1, CCND1, CCND2, CCND3, CCNE1, CD274, CD74, CD79A, CD79B, CDC73, CDH1, CDH11, CDK12, CDKN2A, CDKN2C, CHCHD7, CHN1, CIC, KNL1, NUTM1, WDCP

Column: NIHMS539022-supplement-2.pdf-8-Unnamed_2
Caption: This increases the total number of RA risk loci to 101 (Table 1 and **Supplementary Table 1**)
Genes (39): ACKR3, CDK6, CDKN2C, CDX2, CEBPA, CHIC2, CIITA, CLP1, CLTC, CLTCL1, CNBP, CNTRL, COL1A1, COX6C, CREB1, CREB3L1, CREB3L2, CREBBP, CRLF2, CRTC1, CRTC3, CTNNB1, CYLD, DAXX, DDIT3, DDX10, DDX5, DDX6, DEK, DICER1, DNM2, DNMT3A, DUX4, EBF1, ECT2L, EGFR, EIF4A2, ELF4, ELL

Column: NIHMS539022-supplement-2.pdf-8-Unnamed_3
Caption: This increases the total number of RA risk loci to 101 (Table 1 and **Supplementary Table 1**)
Genes (33): AMER1, CEP43, ELK4, ELN, EML4, EP300, EPS15, ERBB2, ERC1, ERG, ETV1, ETV4, ETV5, ETV6, EWSR1, EZH2, EZR, FAS, FBXO11, FBXW7, FCGR2B, FCRL4, FEV, FGFR1, FGFR2, FGFR3, FLT3, FNBP1, FOXO3, FOXO4, NUTM2A, NUTM2B, TENT5C

Column: NIHMS539022-supplement-2.pdf-8-Unnamed_5
Caption: This increases the total number of RA risk loci to 101 (Table 1 and **Supplementary Table 1**)
Genes (40): PRKAR1A, PTCH1, PTEN, RABEP1, RAD51B, RAF1, RALGDS, RANBP17, RAP1GDS1, RARA, RB1, RBM15, REL, RET, RHOH, RMI2, RNF213, ROS1, RPL22, RPN1, RUNX1, RUNX1T1, SDC4, SEPTIN5, SEPTIN6, SEPTIN9, SET, SETD2, SF3B1, SFPQ, SH3GL1, SLC34A2, SLC45A3, SMAD4, SMARCA4, SMARCB1, SMO, SNX29, SOX2, SRGAP3

Column: NIHMS539022-supplement-2.pdf-8-Unnamed_6
Caption: This increases the total number of RA risk loci to 101 (Table 1 and **Supplementary Table 1**)
Genes (36): SOCS1, SPECC1, SRSF2, SRSF3, SS18, SS18L1, SSX1, SSX2, SSX4, STIL, STK11, SUFU, SUZ12, SYK, TAF15, TAL1, TAL2, TCEA1, TCF12, TCF3, TCF7L2, TCL1A, TET1, TET2, TFE3, TFEB, TFG, TFPT, TFRC, THRAP3, TLX1, TLX3, TMPRSS2, TNFAIP3, TP53, TPM3

Column: NIHMS539022-supplement-2.pdf-8-Unnamed_7
Caption: This increases the total number of RA risk loci to 101 (Table 1 and **Supplementary Table 1**)
Genes (32): NSD2, NSD3, TNFRSF14, TNFRSF17, TOP1, TPM3, TPM4, TPR, TRA, TRB, TRD, TRIM24, TRIM27, TRIM33, TRIP11, TSHR, TTL, U2AF1, USP6, VHL, VTI1A, WIF1, WT1, WWTR1, XPO1, YWHAE, ZBTB16, ZMYM2, ZNF331, ZNF384, ZNF521, ZRSR2

Column: NIHMS539022-supplement-2.pdf-9-Unnamed_1
Caption: This increases the total number of RA risk loci to 101 (Table 1 and **Supplementary Table 1**)
Genes (50): ADAMTS4, APOA2, ARHGAP30, B4GALT3, C1orf122, CD2, CD244, CFAP126, DEDD, EPHA10, F11R, FCER1G, FCRL1, FCRL2, FCRL3, FCRL4, IL6R, INPP5B, ITLN1, ITLN2, KLHDC9, LY9, MANEAL, MMEL1, MPZ, MTF1, NDUFS2, NECTIN4, NIT1, NR1I3, PADI4, PCP4L1, PFDN2, PPOX, PRXL2B, PTPN22, RSBN1, SDHC, SHE, SLAMF7, TDRD10, TNFRSF14, TNFRSF9, TOMM40L, TSTD1, TTC34, UFC1, USF1, USP21, YRDC

Column: NIHMS539022-supplement-2.pdf-10-Gene
Caption: This increases the total number of RA risk loci to 101 (Table 1 and **Supplementary Table 1**)
Genes (31): ABHD6, ACOXL, AFF3, B3GNT2, CASP10, CASP8, CD28, CFLAR, CTLA4, DNASE1L3, EOMES, FCGR2A, FCGR2B, FCGR3B, FCRLA, FCRLB, FLACC1, FLNB, HSPA6, LBH, LONRF2, PCCB, PLCL2, PTPRC, PXK, REL, RPP14, SPRED2, STAG1, STAT4, XPO1

Column: NIHMS539022-supplement-2.pdf-11-Gene
Caption: This increases the total number of RA risk loci to 101 (Table 1 and **Supplementary Table 1**)
Genes (40): AARS2, ACSL6, ADAD1, ANKRD55, ANXA3, ATG5, BLK, BLTP1, CCR6, CD83, CDC42SE2, CDK6, CEP43, CLNK, CSF2, DRC5, ETV7, FAM167A, GINM1, HSP90AB1, IL2, IL20RB, IL21, IL3, IRF4, IRF5, JAZF1, MACIR, NCK1, NFKBIE, PPIL4, PXT1, SLC22A4, SLC35G2, SMIM20, TAGAP, TEC, TMEM151B, TNFAIP3, TNPO3

Column: NIHMS539022-supplement-2.pdf-12-Gene
Caption: This increases the total number of RA risk loci to 101 (Table 1 and **Supplementary Table 1**)
Genes (37): ARID5B, ATM, C11orf65, C5, CCL19, CCL21, CD5, CDK2, CUL5, CXCR5, DDX6, ERBB3, ETS1, FADS1, FADS2, FEN1, GATA3, IFTAP, IKZF4, IL2RA, LRRC18, PHF19, POGLUT3, PRR5L, RAB5B, RAG1, RAG2, RPS26, RTKN2, SFTPD, SPATA31F1, SUOX, TRAF1, TRAF6, VPS37C, WDFY4, ZNF438

Column: NIHMS539022-supplement-2.pdf-13-Gene
Caption: This increases the total number of RA risk loci to 101 (Table 1 and **Supplementary Table 1**)
Genes (18): ATXN2, B4GALNT1, CCDC63, CDK4, CUX2, CYP27B1, EEF1AKMT3, GIT2, GPN3, MARCHF9, METTL1, MVK, OS9, PHETA1, SH2B3, TRPV4, TSPAN31, UNG

Column: NIHMS539022-supplement-2.pdf-14-Gene
Caption: This increases the total number of RA risk loci to 101 (Table 1 and **Supplementary Table 1**)
Genes (40): AHNAK2, ALDH2, C1QBP, CD226, CDK12, COG6, CSF3, DOK6, FBXL20, GSDMA, GSDMB, HECTD4, ICAM1, ICAM4, IKZF3, IRF8, LRRC3C, MAPKAPK5, MED1, MED24, NEUROD2, NUP88, ORMDL3, PLD4, PPP1R1B, PRKCH, PSMD3, PTPN11, PTPN2, RABEP1, RAD51B, RASGRP1, RPL6, SNN, STARD3, TRAFD1, TXNDC11, ZC3H7A, ZNF594, ZPBP2

Column: NIHMS539022-supplement-2.pdf-15-Gene
Caption: This increases the total number of RA risk loci to 101 (Table 1 and **Supplementary Table 1**)
Genes (22): AIRE, CD40, DNMT3L, GPR174, ICAM3, ICOSLG, IFNGR2, IL2RB, ILF3, IRAK1, MECP2, NCOA5, RAVER1, RCAN1, RPL3, SLC12A5, SYNGR1, TMEM50B, TYK2, UBASH3A, UBE2L3, YDJC

Column: NIHMS539022-supplement-2.pdf-16-Unnamed_0
Caption: This increases the total number of RA risk loci to 101 (Table 1 and **Supplementary Table 1**)
Genes (39): ADORA3, AKR1A1, ALPL, AMY2A, ATP1A1, CD2, CD52, CNR2, CPT2, CSF1, CSF3R, DIO1, EPHA2, FAAH, GABRD, HCRTR1, HDAC1, HSD3B2, HTR1D, HTR6, JUN, KCND3, KCNQ4, LCK, MMP23B, MPL, MTOR, OPRD1, PCSK9, PDE4B, PLA2G2A, PSMB2, PTAFR, PTGER3, PTGFR, S1PR1, SCNN1D, SLC6A9, TNFRSF4

Column: NIHMS539022-supplement-2.pdf-16-Unnamed_1
Caption: This increases the total number of RA risk loci to 101 (Table 1 and **Supplementary Table 1**)
Genes (39): ADAM17, ADORA1, ADRA2B, APOB, AVPR1B, CALM2, CHRM3, CXCR4, EPAS1, ESRRG, FSHR, GGCX, GGPS1, HSD11B1, IKBKE, IL1B, IL1R1, IL1R2, KCNK2, KCNK3, LHCGR, MTR, NTSR2, ODC1, PARP1, POLE4, PRKCE, PROC, REN, RRM2, RYR2, SCTR, SLC8A1, SMPD4, SRD5A2, TACR1, TGFB2, TPO, XDH

Column: NIHMS539022-supplement-2.pdf-16-Unnamed_2
Caption: This increases the total number of RA risk loci to 101 (Table 1 and **Supplementary Table 1**)
Genes (39): AGTR1, ATP2C1, ATP6V1A, CACNA1D, CACNA2D2, CASR, CCR1, CCR2, CCR3, CCR4, CCR5, CD80, CD86, DRD3, GABRR3, GRM2, GSK3B, HTR1F, IL12A, IMPDH2, MME, NR1I2, P2RY12, PRKCD, PROS1, PTH1R, RAF1, RARB, SCN10A, SCN11A, SCN5A, SI, THRB, TKT, TLR9, TNNC1, TOP2B, UBA3, VIPR1

Column: NIHMS539022-supplement-2.pdf-16-Unnamed_3
Caption: This increases the total number of RA risk loci to 101 (Table 1 and **Supplementary Table 1**)
Genes (39): ADRB2, CAMLG, CARTPT, CDK7, CHD1, CKMT2, CSF1R, DHFR, F11, F2R, FGF1, GHR, GLRA1, GLRA3, GLRB, HDAC3, HMGCR, HTR1A, HTR4, IL13, IL6ST, IL7R, IL9, KLKB1, MTNR1A, NPY1R, NPY5R, NR3C1, PDE4D, PDE8B, PDGFRB, PRKAA1, PRLR, PTGER4, SLC12A2, SLC25A4, SLC6A3, SRD5A1, TLR3

Column: NIHMS539022-supplement-2.pdf-16-Unnamed_4
Caption: This increases the total number of RA risk loci to 101 (Table 1 and **Supplementary Table 1**)
Genes (39): ABCB4, ACHE, ADCY1, AKR1B1, BLVRA, CACNA2D1, CALCR, CDK6, CRHR2, CYP3A4, CYP51A1, DDC, EGFR, EPHB4, ESR1, GCK, GHRHR, GRM1, GRM3, HDAC9, HGF, HSPB1, IFNGR1, IL6, IMPDH1, MET, NPC1L1, OPRM1, PDE10A, PDE1C, PDE7B, PIK3CG, PLG, PPIA, PSMB1, RAMP3, SERPINE1, SMO, VKORC1L1

Column: NIHMS539022-supplement-2.pdf-16-Unnamed_5
Caption: This increases the total number of RA risk loci to 101 (Table 1 and **Supplementary Table 1**)
Genes (39): ACACB, ACVRL1, ALDH2, ALOX5AP, AVPR1A, CDK2, CDK4, CPB2, CYSLTR2, ERBB3, FLT1, FLT3, HCAR2, HCAR3, HPD, HTR2A, IFNG, IGF1, IL23A, ITGA5, ITGB7, LTA4H, MDM2, METAP2, MLNR, MMP17, MMP19, NOS1, NR1H4, ORAI1, P2RX7, PAH, PDE1B, PLA2G1B, POLE, PRKAB1, RARG, TNFSF11, TXNRD1

Column: NIHMS539022-supplement-2.pdf-16-Unnamed_6
Caption: This increases the total number of RA risk loci to 101 (Table 1 and **Supplementary Table 1**)
Genes (39): ABAT, ABCC1, AGRP, APH1B, CA7, CACNA1H, CD19, CES1, CETP, CHRNA3, CHRNB4, CYP11A1, CYP19A1, GRIN2A, HBA1, HBA2, IGF1R, IL4R, ITGAL, MAPK3, MMP15, MMP2, MMP25, MPI, NOXO1, PDE8A, PDF, PLK1, PPIB, PRKCB, QPRT, SCNN1B, SCNN1G, SLC12A3, SLC12A4, SLC5A2, SLC6A2, SSTR5, VKORC1

Column: NIHMS539022-supplement-2.pdf-16-Unnamed_7
Caption: This increases the total number of RA risk loci to 101 (Table 1 and **Supplementary Table 1**)
Genes (39): BCL2, BIRC5, C3, CACNA1A, CACNG1, CD70, CDH2, CFD, DNMT1, ELANE, EPOR, FASN, FECH, GAA, GAMT, GCGR, GRIN2C, GRIN3B, ICAM1, INSR, JAK3, KISS1R, MADCAM1, MC2R, MC4R, PDE4A, PDE4C, PLIN3, PRKCA, PTGER1, PTPRS, ROCK1, SERPINB2, SPHK1, SSTR2, TBXA2R, TTR, TYMS, YES1

Column: NIHMS539022-supplement-2.pdf-16-Unnamed_8
Caption: This increases the total number of RA risk loci to 101 (Table 1 and **Supplementary Table 1**)
Genes (38): ADORA2A, APP, CACNA1I, CBS, CHEK2, CHRNA4, COMT, CPT1B, CSF2RA, CSF2RB, CYP2D6, GART, GRIK1, HMOX1, HRH3, IFNAR1, IFNAR2, IFNGR2, IL2RB, IL3RA, KCNE1, KCNQ2, MAPK1, MAPK12, MCHR1, MIF, MMP11, NTSR1, PDXK, PDXP, PLA2G6, PPARA, SERPIND1, SLC5A1, SOD1, SSTR3, TSPO, TUBB1

Column: NIHMS539022-supplement-2.pdf-17-Unnamed_0
Caption: This increases the total number of RA risk loci to 101 (Table 1 and **Supplementary Table 1**)
Genes (39): ABL2, BGLAP, CA14, CACNA1S, CD1A, CD247, CHRNB2, CRP, CTSK, CTSS, F5, FCER1A, FCER1G, FCGR1A, FCGR2A, FCGR2B, FCGR2C, FCGR3A, FCGR3B, FDPS, GBA1, HSD3B1, IL6R, KCNJ10, MCL1, MR1, NECTIN4, NPR1, NR1I3, NTRK1, PLA2G4A, PTGS2, RXRG, SELE, SELP, SERPINC1, SOAT1, SV2A, SYT2

Column: NIHMS539022-supplement-2.pdf-17-Unnamed_1
Caption: This increases the total number of RA risk loci to 101 (Table 1 and **Supplementary Table 1**)
Genes (41): ABCB11, ALPG, AOX1, ATIC, CACNB4, CALCRL, CD28, CPS1, CTLA4, CXCR1, CXCR2, DPP4, ERBB4, FN1, GPBAR1, HDAC4, HNMT, HRH1, HTR2B, IL5RA, ITGA4, ITGAV, ITPR1, MAP2, OXTR, PDE1A, PDK1, PLCL1, PPARG, PSMD1, PTH2R, RAMP1, SCN1A, SCN2A, SCN3A, SCN9A, SLC6A1, STAT1, TFPI, TRPM8, TUBA4A

Column: NIHMS539022-supplement-2.pdf-17-Unnamed_2
Caption: This increases the total number of RA risk loci to 101 (Table 1 and **Supplementary Table 1**)
Genes (41): ADH1A, ADH1B, ADH1C, ADRA2C, ALB, BCHE, CCKAR, CENPE, CHRNA9, CLCN2, CXCL2, DCK, DRD5, EDNRA, EGF, EIF4E, FGA, FGF2, FGFR3, GABRA2, GABRA4, GABRB1, GABRG1, GHSR, GNRHR, HPSE, IL15, KDR, KIT, METAP1, MTTP, NFKB1, NPY2R, NR3C2, PDE5A, PDGFRA, PSMD2, SLC7A11, SST, TACR3, TLR2

Column: NIHMS539022-supplement-2.pdf-17-Unnamed_3
Caption: This increases the total number of RA risk loci to 101 (Table 1 and **Supplementary Table 1**)
Genes (41): ADRA1B, ALDH5A1, C4A, C4B, CCN2, CNR1, DRD1, FGFR4, FLT4, FYN, GABBR1, GABRA1, GABRA6, GABRB2, GABRG2, GABRP, GABRR1, GABRR2, GLP1R, GRIA1, HDAC2, HRH2, HTR1B, IL17A, ITPR3, LTA, MAPK14, MMUT, MYB, NQO2, PLA2G7, PPARD, RXRB, SIRT5, SLC44A4, TAAR1, TNF, TPMT, TUBB, TUBE1, VEGFA

Column: NIHMS539022-supplement-2.pdf-17-Unnamed_4
Caption: This increases the total number of RA risk loci to 101 (Table 1 and **Supplementary Table 1**)
Genes (41): ACE, ADORA2B, AOC3, APOH, AURKB, CA4, CACNA1G, CACNB1, CCL2, CRHR1, DHODH, DPEP1, ERBB2, HSD17B1, ITGA2B, ITGB3, KCNJ12, MMP28, MPO, NAGLU, NGFR, NOS2, NPEPPS, NQO1, RAMP2, RARA, RPS6KB1, SCN4A, SERPINF1, SHMT1, SLC6A4, STAT3, THRA, TOP2A, TP53, TRPV1, TRPV3, TUBB3, TUBD1, TUBG1, VAMP2

Column: NIHMS539022-supplement-2.pdf-17-Unnamed_5
Caption: This increases the total number of RA risk loci to 101 (Table 1 and **Supplementary Table 1**)
Genes (40): ADA, ADRA1D, ATP4A, AURKA, AURKC, BCL2L1, BLVRB, CALM3, CD22, CD33, CD40, CEACAM3, CKM, EGLN2, FFAR1, FKBP1A, FTL, GRIN2D, HPN, KCNN4, KLK2, MC3R, MMP24, MMP9, PLAUR, PRKCG, PTGIR, PTGIS, PTPN1, RYR1, SCN1B, SLC12A5, SLC23A2, SMOX, SNAP25, SRC, SSTR4, TGM2, TNNC2, TOP1

Column: NIHMS539022-supplement-2.pdf-17-Unnamed_6
Caption: This increases the total number of RA risk loci to 101 (Table 1 and **Supplementary Table 1**)
Genes (32): ACE2, AGTR2, AR, AVPR2, CACNA1F, CXCR3, CYSLTR1, F8, F9, GABRA3, GABRE, GABRQ, GLA, GLRA2, GPR119, GRPR, HDAC6, HPRT1, HTR2C, IL2RG, MAOA, MAOB, POLA1, PORCN, SLC25A5, SLC25A6, SLC6A8, SMS, STS, TLR7, TLR8, XIAP
